Paper: PMC4150968
Source: Rummagene, which extracts columns of genes from supplementary tables. Genes are given as human symbols even where the study used another organism, and not in the table's order.

Column: 12864_2014_6383_MOESM4_ESM.xls-CeO2_1643_genes-Symbol
Caption: also exposed to hydrogen peroxide as a positive control. Agilent Oligo microarrays spotted with **4**  Additional file 4: Table S1: Complete lists of significant, differentially expressed genes including fold change and p-value in each probe set. NA means no available information. (XLS 2 MB)
Genes (894): ABCA1, ABI1, ACAA1, ACTB, ACTG1, ADAM9, ADAMTS7, ADGRG1, AFP, AGK, AGR2, AGRN, AGT, AHCY, AHSG, AKAP1, AKIRIN1, AKR1C1, AKR1C3, AKR1D1, ALAD, ALB, ALDOB, ALPG, ANAPC11, ANGPTL3, ANKK1, ANKRD12, ANKRD36B, ANKRD50, ANXA2, AP3D1, AP3M2, APLP2, APMAP, APOA1, APOA2, APOA4, APOBEC1, APOC1, APOC3, APOE, APOH, APOL6, APRT, AQP1, AQP3, ARG1, ARHGAP27, ARHGAP29, ARHGAP35, ARK2C, ARL17A, ARL6IP4, ARPC2, ARPC3, ASTL, ATAD2, ATF1, ATF4, ATG16L2, ATP1A1, ATP1B1, ATP1B3, ATP5F1E, ATP5IF1, ATP5MC2, ATP5MC3, ATP5ME, ATP5MG, ATP5MK, ATP5PD, ATP5PF, ATP6AP1, ATP6V0C, ATP6V1F, ATP8B2, ATXN2L, B4GALNT3, BAG6, BBC3, BBS5, BCAM, BCAP31, BCR, BECN1, BEX3, BLM, BMI1, BMP8B, BRD1, BRI3, BRK1, BTAF1, BTF3, C11orf86, C17orf78, C19orf73, C3orf38, CACNA1I, CALM2, CAPN1, CAPN8, CAPRIN1, CAPRIN2, CASKIN1, CCNI, CCT4, CCT5, CD164, CD63, CD9, CD99, CDC42EP5, CDC50B, CDCA7L, CDH1, CDHR5, CEACAM1, CEBPA, CEBPE, CENPE, CENPO, CEP120, CEP152, CHI3L1, CHMP4B, CHPF, CHST4, CIART, CITED2, CKB, CLDN4, CLIC1, CMTM3, CMTR1, CNP, CNPY2, COA3, COA4, COL2A1, COL4A5, COL4A6, COX14, COX4I1, COX5B, COX6A1, COX6B1, COX6C, COX7A2, COX7C, COX8A, COXFA4, CRCP, CRTC1, CRYBG2, CSRNP1, CST1, CTDSP1, CTDSP2, CTNNB1, CTSA, CTSD, CTTNBP2, CUTA, CYB5R3, CYP4F2, CYTH2, DAP3, DAZAP2, DBI, DBT, DCAF12, DDAH2, DDB1, DDR1, DDX5, DEFB129, DENND1B, DEPDC5, DHCR7, DIAPH2, DIAPH3, DKK3, DLG3, DLG5, DOCK7, DRD4, DSCC1, DST, DTL, DYNC1I2, DYNLL1, EBP, EBPL, ECE1, ECI1, ECPAS, EEF1A1, EEF1B2, EEF1D, EEF1G, EEF2, EEIG1, EFR3A, EGR1, EHBP1, EHBP1L1, EIF1, EIF3A, EIF3C, EIF3D, EIF3E, EIF3H, EIF3K, EIF3M, EIF4A2, EIF4B, EIF4EBP1, EIF4EBP2, EIF4H, EIF6, ELOB, EML4, EPCAM, EPS8L2, ERCC6L, EREG, ETFB, ETS2, EXO1, EXOC3L2, F11R, F2, FABP1, FADD, FAM161A, FAM174A, FAM43B, FAM90A1, FANCM, FASN, FAU, FBL, FBLIM1, FBLN5, FBXL17, FBXO11, FBXO2, FCGRT, FGFR3, FGG, FHIT, FKBP2, FLNA, FLOT1, FLVCR1, FNBP1L, FOLR1, FOLR3, FOXRED2, FRYL, FTH1, FTL, FUOM, FUT6, FXYD2, GAA, GABARAPL2, GAGE7, GAL3ST1, GATM, GDF15, GGT6, GJB1, GK, GLB1, GLG1, GLS, GNAS, GNPTAB, GNRH2, GOLGA2, GOLGA6L4, GPRC5C, GPX1, GRID1, GRN, GSK3B, GSTA2, GSTA5, GSTO1, GSTP1, GTF2I, GTF2IRD1, GULP1, GUSB, H2AC19, H2AC21, H2AJ, H2BC14, H3-3A, H3-3B, H3-4, H3-5, H4C3, HBA1, HCN2, HERPUD1, HES1, HGS, HIF1A, HIGD1A, HINT1, HIPK2, HLA-C, HLA-G, HMGN2, HNRNPA0, HNRNPA1, HNRNPA1L2, HNRNPM, HOXA3, HS2ST1, HSBP1, HSP90B1, HSPA8, HSPD1, HSPE1, ID2, IDH1, IER2, IER3, IGDCC3, IGF2, INAFM1, IRF2BP2, IRS1, ITGA9, ITGB1, ITGB8, ITIH2, ITM2C, ITPRIPL1, JPT1, KCNG3, KDELR2, KDF1, KGD4, KHSRP, KIAA1217, KIF12, KIF14, KIF18A, KIF5C, KIFC1, KIR2DL4, KIZ, KLC3, KLC4, KLF3, KLHL22, KMT2A, KMT2C, KPNB1, KRT18, KRT19, KRTCAP2, LAMA1, LAMB3, LAMP1, LAPTM4A, LARP4, LBX1, LBX2, LCE1D, LCE5A, LDHA, LDHB, LEPROT, LGALS2, LGALS3, LGR4, LIMCH1, LIN37, LOXHD1, LPCAT3, LRCH1, LRFN3, LRP10, LRRC40, LRRC58, LTO1, LUC7L, LY6E, LY6K, LYPD3, LYPLA2, MACF1, MAF1, MAGED2, MAN2B1, MAP7, MARCHF11, MCL1, MCM7, MDH1, MEGF8, MFGE8, MGST3, MIF, MINK1, MIS18BP1, MMP11, MOGS, MPHOSPH9, MPPE1, MRPL21, MRPL43, MRPL49, MRPL51, MRPS24, MSMB, MT-CYB, MT-ND3, MT-ND4, MT-ND6, MTCH1, MTMR1, MTMR6, MTRF1L, MXD4, MYL12A, MYL12B, MYL6, MYO1B, MYO1C, MYO1D, MZT2B, NAA16, NAA60, NACA, NACA2, NAV2, NCBP3, NCOA7, NDC80, NDRG1, NDRG2, NDUFA1, NDUFA3, NDUFA6, NDUFA8, NDUFAF3, NDUFB2, NDUFB4, NDUFB8, NDUFB9, NDUFC2, NDUFS2, NDUFS5, NDUFS7, NDUFS8, NDUFV1, NEDD4, NEDD8, NEK2, NET1, NEU1, NFE2L1, NIBAN1, NME2, NOL8, NOP53, NOS2, NPAT, NPC2, NPM1, NR1H3, NREP, NUSAP1, OAF, OAZ1, OGDH, ORAI1, P3H2, P4HA2, P4HB, PABPC1, PAGE4, PARD3B, PARP10, PCBP1, PCM1, PCNP, PCYOX1, PDGFC, PDLIM5, PDZD7, PEBP1, PEG10, PERP, PFDN5, PFKL, PGRMC2, PHB2, PHF2, PHF6, PHLDB1, PHRF1, PICK1, PIGT, PIGW, PIKFYVE, PITHD1, PITPNB, PKDCC, PKN2, PKP3, PLK4, PLXNB1, POLD4, POLR2L, POR, POTEE, PPDPF, PPIA, PPIAL4A, PPIH, PPM1B, PPP1CB, PPP1R15B, PRAF2, PRCP, PRDM5, PRDX1, PRDX5, PRDX6, PRKCI, PRKDC, PRNP, PRR13, PRR15L, PRR5, PRTN3, PSAP, PSD4, PSMA7, PSMB1, PSMB4, PSMC5, PSME2, PTCH1, PTMA, PTPRA, PYGO1, QPCTL, QPRT, QSOX1, RAB11FIP4, RAB17, RAB5IF, RACK1, RAD51AP1, RAN, RASSF2, RAX2, RBM27, RBP4, RC3H1, RCOR2, RDH10, REG4, RETREG1, RETREG2, RETREG3, RFLNA, RFX2, RGL2, RGS14, RHOC, RHPN1, RIF1, RLBP1, RNF141, RNF167, RNF186, RNF216, RNFT1, RNH1, ROMO1, RPL10, RPL10A, RPL11, RPL12, RPL13, RPL13A, RPL14, RPL15, RPL17, RPL18, RPL18A, RPL19, RPL21, RPL22, RPL22L1, RPL23, RPL23A, RPL24, RPL26, RPL27, RPL27A, RPL28, RPL29, RPL3, RPL30, RPL31, RPL32, RPL34, RPL35, RPL35A, RPL36, RPL36A, RPL36AL, RPL37, RPL37A, RPL38, RPL39, RPL4, RPL41, RPL5, RPL6, RPL7, RPL7A, RPL8, RPL9, RPLP0, RPLP1, RPLP2, RPS10, RPS11, RPS12, RPS13, RPS14, RPS15, RPS15A, RPS16, RPS17, RPS18, RPS19, RPS2, RPS20, RPS21, RPS23, RPS24, RPS25, RPS26, RPS27, RPS27A, RPS28, RPS29, RPS3, RPS3A, RPS4X, RPS5, RPS6, RPS7, RPS8, RPS9, RPSA, RRM2, RUMY4, S100A10, S100A13, S100A14, S100A2, S100A6, SAP18, SAP25, SASH1, SBDS, SCAF1, SCAPER, SCARB1, SCD5, SCNN1A, SDF2L1, SEC11A, SEC13, SEC23A, SELENBP1, SELENOP, SEMA3B, SEMA4C, SEPHS1, SEPTIN9, SERF2, SERPINA1, SERTAD2, SEZ6L2, SGO1, SGO2, SHISA5, SKP1, SLC10A7, SLC17A9, SLC1A1, SLC25A3, SLC25A5, SLC25A6, SLC2A4RG, SLC35E4, SLC38A11, SLC39A14, SLC3A2, SLC40A1, SLC4A7, SLC51A, SLC6A5, SLC6A8, SLC7A7, SLF1, SLIRP, SMPDL3A, SNRNP70, SNRPA, SNTG2, SNX17, SNX29, SOD1, SOHLH1, SORL1, SOWAHA, SOWAHC, SOX4, SOX5, SOX8, SP100, SPEN, SPIN4, SPINK1, SPINT2, SREBF1, SRI, SRP14, SRSF6, SSR2, ST6GAL1, ST6GALNAC6, STARD3, STK35, STK4, STOM, STRN3, STX7, SUN2, SUPT16H, SYNE2, SYNGR2, SYNRG, TAF15, TAF3, TAGLN, TALDO1, TAS2R14, TAS2R45, TAS2R46, TAX1BP3, TBCA, TCEA1, TCOF1, TCP1, TDO2, TEAD1, TES, TFF1, TFF3, THAP5, THOC1, TICRR, TIMM13, TIMM8B, TIMP2, TK1, TKT, TLE1, TLE5, TM4SF4, TM7SF2, TMBIM1, TMBIM6, TMEM131, TMEM141, TMEM187, TMEM205, TMEM208, TMEM258, TMEM41A, TMEM45B, TMEM64, TMOD4, TMPO, TMPRSS4, TMPRSS6, TMSB10, TOM1, TOMM40, TOMM7, TP53INP2, TPCN1, TPI1, TPMT, TPR, TPRG1L, TPSG1, TPT1, TPX2, TRIB3, TRIM25, TRMT112, TSHZ1, TSPAN8, TSPOAP1, TSSK6, TST, TTLL5, TTR, TUBA1C, TUBA4A, TUBB4B, TXN, TXNIP, U2AF2, UBA52, UBB, UBC, UBE2E2, UBL3, UBL5, UBOX5, UBXN1, UBXN7, UCHL5, UGT1A8, UGT2B15, UGT2B7, UQCR10, UQCR11, UQCRFS1, UQCRH, UQCRQ, USP10, USP31, UTY, VAMP8, VASN, VCP, VDAC2, VHL, VIL1, VTI1A, VWCE, WBP2, WNT6, WWP2, XAGE2, XBP1, XPOT, XRCC2, XRCC6, YIF1A, YTHDC2, YTHDF1, YWHAB, YWHAQ, ZBTB2, ZBTB46, ZFAND2B, ZFP1, ZFYVE9, ZNF160, ZNF292, ZNF407, ZNF428, ZNF432, ZNF467, ZNF518A, ZNF525, ZNF532, ZNF579, ZNF581, ZNF670, ZNF738, ZWILCH

Column: 12864_2014_6383_MOESM4_ESM.xls-NB_13_genes-Symbol
Genes (5): ALS2CL, ANGPTL3, CCDC183, CD86, RNASE4

Column: 12864_2014_6383_MOESM4_ESM.xls-NB-DL_344_genes-Symbol
Genes (259): ABRAXAS1, ACADM, ACAT1, ACCS, ACP1, ACSS1, ACTR10, ACYP2, ADAT2, AKTIP, ANKRD13D, ARHGAP11A, ARSJ, ASPM, ATP6V0E1, BET1, BTG2, C11orf71, C6orf62, CAPN12, CASD1, CCDC126, CCDC9B, CCNL2, CCPG1, CD164, CD46, CD86, CDC42SE2, CEACAM1, CEACAM3, CENPT, CGRRF1, CHI3L1, CHMP5, CHRAC1, CHTF18, CITED2, CLASRP, CMBL, COX11, COX18, CRBN, CREM, CRIM1, CTBS, CTSO, CXADR, CXCL2, CXCL3, CYP51A1, CYTH3, DDX11, DENND10, DHRS7, DKK3, DNAJB4, DNAJB6, DOT1L, DUSP1, DUSP11, ELOVL7, EMC4, EME1, EMSY, ENGASE, ETFA, EVL, F2RL1, FABP5, FAM3C, FAM43A, FANCA, FBXO3, FGA, FMO5, FOS, FUNDC2, GADD45A, GGA1, GMCL1, GMFB, GNAZ, GNG10, GOLGA7, GPA33, GPC5, GTF2E2, GTPBP3, HBP1, HDIP1, HIGD1A, HNRNPCL1, HS6ST2, HSD17B11, HSD17B7, HSF4, HSPD1, IER3IP1, IGFBP7, ING5, INSIG2, ITIH2, JADE2, KLF4, KNTC1, KPNB1, LEPROT, LMTK2, LONRF3, LRP11, LRRC45, LTAP1, LYPLA1, MAF, MAGT1, MAT2A, MAT2B, MCFD2, MED27, MINPP1, MOB4, MORF4L1, MORF4L2, MRPL3, MTHFR, MTRES1, MYBBP1A, MYBPH, MYO7A, NBEAL2, NIPA2, NIPSNAP3B, NMD3, NUDT4, NUP210, OCLN, ORC5, OXR1, PAIP2, PCMT1, PDXK, PFN2, PIF1, PITX2, PLEKHA3, PLP2, PLPP3, PLS1, PNRC1, PPM1F, PPP2CB, PPP2R5E, PPP4R3B, PREPL, PRR22, PTCD2, PTGES3, PTPRN2, PTPRR, QPCT, RAB18, RAB2A, RAB5A, RAD9A, RAMAC, RAP1A, RBM19, RBM7, RECQL4, REG4, RNASE4, RNF13, RNF34, RNPS1, ROBO3, RPA4, RPL13, RPS3, RPS3A, RSRC2, RUSF1, SARAF, SC5D, SCAMP1, SCOC, SCP2, SCRT2, SDC2, SDHC, SDHD, SEC23A, SENP7, SEPTIN10, SERINC5, SERP1, SH3YL1, SLC16A4, SLC25A37, SLC25A5, SLC2A3, SLC35A1, SLC35B3, SLC44A1, SMIM8, SMPDL3A, SMS, SMYD4, SNRNP70, SNURF, SOAT1, SOX2, SOX5, SPCS1, SPTSSB, SRP72, SRSF8, SUGP2, SYNM, SYPL1, TAF9, TANK, TATDN1, TBCD, TM2D3, TMBIM4, TMED2, TMEM128, TMEM14B, TMEM14C, TMEM163, TMEM167A, TMEM38B, TMEM50B, TMEM70, TMSB4X, TPMT, TRAF2, TRAM2, TRIM13, TRMO, TSC22D1, TUBE1, TWSG1, TXNDC12, TXNRD1, UBE2D3, UNKL, USP31, USP7, VTA1, WDR62, XTBD1, YIPF4, YWHAZ, ZC3HAV1, ZDHHC13, ZFP36, ZMYND10

Column: 12864_2014_6383_MOESM4_ESM.xls-NB-DA_428_genes-Symbol
Genes (316): AADAC, ACTB, ADD3, ADPRM, AHNAK, ALG10B, ALG13, ALS2, AMN1, ANGPTL3, ANKIB1, ANKRD22, ANKRD49, AQP1, ARK2C, ARLN, ARNT, ATP5F1B, ATP5F1C, ATP5MG, ATP6V0D2, B2M, B3GNT9, B4GALT1, BAZ2A, BMP8B, BRD4, C2CD4A, C9orf72, CAMK2N2, CAPN8, CAPZA1, CAPZA2, CCDC69, CCDC93, CCNC, CCNG1, CCNJ, CCNJL, CD164, CD58, CD9, CDC42BPA, CDK1, CELSR1, CGRRF1, CIAO2A, CMBL, CNEP1R1, COL27A1, COMMD10, COMMD2, COPS5, COQ10B, COX6A2, COX6B2, CPLANE1, CSNK1A1, CTSA, CTSB, CUL9, CXCL2, CYCS, CYP1A1, CYP2A13, DAP, DCK, DCTD, DCTN6, DECR1, DHRS7, DICER1, DIDO1, DIMT1, DIO1, DNAJC21, DNAJC22, DST, DTWD1, DYM, ECPAS, EED, ELF1, EP400, EPOP, ERN2, ETFRF1, EWSR1, EXOSC5, FAM133B, FAM156A, FBXO22, FLAD1, FOXJ2, FUT6, GABRE, GALE, GET1, GET3, GIMAP2, GMPR2, GNG10, GNPDA2, GOLGA3, GORASP2, GPC5, GPR160, GRTP1, GSKIP, H6PD, HCN4, HELZ, HNMT, HUWE1, IGF2BP2, IGF2R, IL10RB, ING5, INTS3, ITGB3BP, ITIH2, JKAMP, KMT2A, LANCL1, LDLR, LGALS9C, LIMCH1, LIN7C, LIPG, LMBRD2, LMTK2, LPP, LRP4, LTAP1, LYPLA1, MAGED2, MAGT1, MALL, MANBAL, MANEA, MAP2K2, MAP3K2, MAP3K3, MARVELD3, MCM9, MED27, METTL18, METTL21A, METTL2A, MMUT, MOB4, MOCS2, MOSMO, MRPL39, MRPL45, MSMO1, MTDH, MTG2, MTHFR, MUC17, MXI1, MYD88, MZT1, NAA16, NBPF9, NCK2, NCOA5, NDFIP1, NDFIP2, NDUFA5, NIPSNAP1, NMD3, NOXO1, NPAS3, NUDCD1, NUDT4, NXT2, OBSCN, OGFOD3, ORC5, OSTC, PARD6G, PARP10, PBK, PCED1A, PCGF5, PCK2, PCMT1, PDCD10, PDCD4, PDHB, PDS5B, PEMT, PER3, PEX3, PGAM5, PIGY, PITPNM1, PLD1, PLK5, PLP2, POLR1D, POLR2K, POU2F1, PPP1CB, PPP4R3A, PRB3, PRDX3, PRELID2, PSAP, PSAPL1, PSEN2, PSME1, PTP4A2, RAB9A, RAD51AP1, RANBP6, RBM23, RBM47, RBM6, RCHY1, RNF170, ROCK2, RPL34, RPP30, RSL24D1, RUFY2, RUNDC1, SAMD5, SBNO1, SCAMP1, SCD, SCOC, SDHB, SDHD, SEC22A, SEC31B, SELENOT, SENP3, SERINC3, SERP1, SETD3, SKP1, SLC25A25, SLC25A4, SLC25A5, SLC26A1, SLC2A9, SLC30A6, SLC37A3, SLC38A2, SMPDL3B, SORBS1, SPATA13, SPCS1, SPEN, SPTSSB, SRCIN1, SREK1IP1, SRFBP1, SRRM2, ST3GAL4, STAG2, STEAP1, STON2, SYPL1, SYTL2, TAC3, TANGO2, TBL1XR1, TFAM, TFG, THOC2, TMED2, TMEFF1, TMEM230, TMEM267, TMEM33, TMEM38B, TMEM68, TNFAIP3, TNFRSF14, TNRC6B, TNXB, TPGS2, TPMT, TRAF3IP2, TRAM2, TRIM5, TRIO, TSPAN7, TULP4, TVP23B, TXNDC9, UBE2V2, USP25, VAMP3, VGLL4, WASF2, WDR59, WRNIP1, WWC2, XBP1, YTHDC1, YWHAZ, ZBTB20, ZC3H11A, ZCCHC7, ZDHHC13, ZNF157, ZNF292, ZNF551, ZNF649, ZNG1B, ZNG1E, ZYG11B

Column: 12864_2014_Article_6383.nxml--Part_A_genes_altered_by_pristine_CeO2_n_27
Caption: The compared fold changes obtained with microarray and with qRT-PCR were reported in Table **3**  Microarray gene expression validationATP5JR:AAAAGCTCCCTCTCCAGCTCNDUFA4R:GTGGAAAATTGTGCGGATGTNDUFS7R:TCCCGCTTGATCTTCCTCTPRDX5R:ATGCCATCCTGTACCACCATGene IDPRDX3SDHDCOX6A2SDHC
Genes (39): ATP5F1B, ATP5F1C, ATP5PF, COX11, COX4I1, COX5B, COX6A1, COX6A2, COX6B1, COX6B2, COX6C, COX7A2, COX7C, COX8A, COXFA4, CYB5R3, CYCS, NDUFA3, NDUFA5, NDUFA6, NDUFA8, NDUFB2, NDUFB4, NDUFB8, NDUFB9, NDUFS2, NDUFS5, NDUFS7, NDUFS8, NDUFV1, OGDH, PRDX3, PRDX5, PSEN2, SDHB, SDHC, SDHD, UQCRFS1, UQCRH
